Source: Rummagene, which extracts columns of genes from supplementary tables. Genes are given as human symbols even where the study used another organism, and not in the table's order.

Genes (7): HNRNPD NUCLEOLIN PCBP2 PSMB2 PTEN RECK TIAL1
Column: pone.0161669.s003.doc-0-Gene_abbreviation
Caption: inflammation, the corresponding primer sequences, and probes for the investigated genes are listed in **S2 Table**  Primer sequences for RNA-binding proteins (RBPs), two inhibitors of proteolytic activity (RECK and PTEN) and a housekeeping gene (PSMB2).(DOC)  Click here for additional data file

Paper: PMC5004853
